Paper: PMC8276676
Gene lists read by software from the paper's tables and supplementary files (Rummagene). Names were converted to human gene symbols, whatever the organism studied; row order is not kept.

Column: fimmu-12-662528.nxml--Psoriasis_DEGs
Caption: both the diseases resulted in common DEGs between the two diseases, as given in **Table 6**  Potential biomarkers and therapeutic targets for psoriasis and cSCCS100A8TMPRSS11DSERPINB4ADH1BTYMPKLK6IFI6SPRR1AOAS2AKR1B10TCN1KRT16DSC2S100A9CCL27KCNJ15PI3ATP12AIFI27S100A12LCN2OASLISG15CRATSTAT1KYNUCD24UPP1SERPINB3PNPMX1CCL20
Genes (26): FOS LCN2 CCL7 S100A9 S100A8 CXCL2 CXCL1 ANAPC5 CCL20 IL17A MMP1 CXCL10 IKBKE IL17F MAPK13 MMP9 FOSL1 IL1B IFNG CCL2 S100A7 CXCL8 MAPK14 TAB3 IL17D IL17RE

Column: fimmu-12-662528.nxml--cSCC_DEGs
Genes (34): TRAF6 HSP90AA1 SRSF1 CCL20 S100A8 TRAF2 MMP1 JUND IL1B IKBKE DEFB4B CXCL3 TNF TRADD MAPK14 MMP3 MAP3K7 CXCL1 FOSL1 MAPK9 ELAVL1 MMP9 MAPK10 JUN MAPK3 TRAF3IP2 IKBKG MMP13 LCN2 DEFB4A CXCL8 S100A7 S100A9 MAPK11

Column: fimmu-12-662528.nxml--Potential_Therapeutic_Targets
Genes (32): SPRR1A KCNJ15 CD24 ISG15 AKR1B10 SERPINB4 S100A9 UPP1 S100A12 STAT1 TYMP KYNU OAS2 KRT16 IFI6 ATP12A TCN1 CCL27 TMPRSS11D MX1 S100A8 PI3 CCL20 ADH1B CRAT KLK6 DSC2 PNP IFI27 SERPINB3 LCN2 OASL
